Paper: PMC11184958
Source: Rummagene, which extracts columns of genes from supplementary tables. Genes are given as human symbols even where the study used another organism, and not in the table's order.

Column: 44342_2024_7_MOESM1_ESM.docx-8-Protein_name
Genes (21): BIRC3, CYLD, IKBKG, RAD18, RIGI, RIPK1, RNF31, RPL18A, RPL19, RPL35, RPL8, RPS12, RPS16, RPS27A, TNFRSF1A, TRAF2, TRAF6, UBA52, UBC, UBE2K, UBE2S

Column: 44342_2024_7_MOESM1_ESM.docx-9-Protein_name
Genes (20): BIRC3, CYLD, IKBKG, RAD18, RIGI, RIPK1, RNF31, RPL18A, RPL19, RPL35, RPL8, RPS12, RPS16, RPS27A, TNFRSF1A, TRAF2, TRAF6, UBA52, UBE2K, UBE2S
